Paper: PMC8727631
Source: Rummagene, which extracts columns of genes from supplementary tables. Genes are given as human symbols even where the study used another organism, and not in the table's order.

Column: 41416_2021_1596_MOESM5_ESM.xlsx-e1-Unnamed_1
Caption: DNase-seq data. One hundred and twenty-seven candidate TFs binding to e1 were identified (Table **S4**)  Supplementary table 4
Genes (126): ATF2 ATF4 BACH1 BACH2 BATF BATF3 EBF1 EBF3 ESR2 ESRRA ESRRB FIGLA FOS FOSL1 FOSL2 FOXA1 FOXA2 FOXA3 FOXD1 FOXF2 FOXG1 FOXI1 FOXK2 FOXL1 FOXO3 FOXO4 FOXP1 FOXP3 GLI2 GLI3 GLIS3 HAND2 HNF4A HNF4G HOXA4 HOXB4 HOXC4 HOXD4 HSF1 HSF4 IRF1 ISL2 JDP2 JUN JUNB JUND KLF17 KLF4 KLF5 KLF9 MAFK MEIS1 MEIS2 MEIS3 MEOX2 MYB MYF6 MYOD1 NEUROD1 NFE2L1 NFIA NFIB NFIC NFIX NFYB NKX2-2 NKX2-5 NKX6-1 NR2C1 NR2C2 NR2F1 NR2F2 NR3C1 NR3C2 NR4A1 NR4A2 NR5A1 NR6A1 NRL OSR1 PAX5 PBX3 PKNOX1 PKNOX2 PLAG1 PLAGL2 POU5F1 PPARG RARA RBPJ RFX2 RFX4 RFX5 RORA RREB1 RUNX1 RUNX3 SPI1 SPIB SREBF1 SREBF2 TFAP2A TFAP2B TFAP2C TGIF1 TGIF2LX TGIF2LY THAP11 TP53 TP73 VEZF1 YY1 ZBTB26 ZBTB32 ZIC1 ZKSCAN5 ZNF135 ZNF140 ZNF263 ZNF274 ZNF317 ZNF341 ZNF410 ZNF449 ZNF460 ZNF682
